Source: Rummagene, which extracts columns of genes from supplementary tables. Genes are given as human symbols even where the study used another organism, and not in the table's order.

Genes (12): HIPK3, SETD3, NFATC3, CCDC66, ACVRL1, SHPRH, PRKDC, PTK2, ITGA7, FBXW7, SLC30A7, CCNB1
Column: ott-12-4765.nxml--Gene_symbol
Caption: in CRC, we classified circRNAs as biomarkers that are upregulated or downregulated in CRC (**Table 2**)  CircRNAs represent potential diagnostic and prognostic biomarkers for colorectal cancerCDR1HIPK3SLC30A7CCDC66PRKDCSHPRHITGA7NFATC3CCNB1SETD3FBXW7ACVRL1–PTK2

Paper: PMC6590902
